Source: Rummagene, which extracts columns of genes from supplementary tables. Genes are given as human symbols even where the study used another organism, and not in the table's order.

Genes (33): TRAT1, PLEKHG1, DEPDC7, PKD1L1, SLC15A1, MCEE, TENM2, ZNF700, NXPE2, GBF1, CSRNP3, B4GALNT2, CATSPERD, SLC4A5, ACAD10, MYPN, ARHGEF28, OR10W1, IGSF22, PPARGC1B, TEFM, ZNF804B, TICRR, BCAS3, TAP2, GPR179, PSMD9, GON4L, MAP1A, ANKK1, CCDC13, PDP2, ZNF597
Column: oncotarget-08-39296.nxml--Gene
Caption: We examined the relation of allele frequencies of 41,6**7**  The 40 SNPs significantly (P < 1.20 × 10−6) associated with MetS in the EWASSLC4A5TAP2MYPNPSMD9ANKK1ZNF700PLEKHG1DEPDC7ARHGEF28IGSF22PKD1L1TICRRGBF1ZNF804BGON4LCATSPERDMCEEMAP1ANXPE2TRAT1CCDC13OR10W1ACAD10CSRNP3TEFMB4GALNT2BCAS3PPARGC1BZNF597GPR179TENM2PDP2SLC15A1

Paper: PMC5503614
